Paper: PMC6021240 (part 3 of 4)
Gene lists read by software from the paper's tables and supplementary files (Rummagene). Names were converted to human gene symbols, whatever the organism studied; row order is not kept.

Column: oncotarget-09-27605-s009.xlsx-Sheet1-SPARCL1
Caption: relevant biological processes such as the epithelial-to-mesenchymal transition and angiogenesis (Supplementary Tables 8 and **9**)
Genes (46): ABCA1 ACTN4 ADORA2B AKAP12 AP2M1 CCR8 CDK6 COL4A2 COX7A2L DVL3 EGFR EIF3A ERCC8 FASN FGFR3 FOSB GADD45A GSTT2 HELLS HTR5A IFNGR1 IL4 INSRR ITGB8 ITSN1 LCP2 MYL12B MYL9 ORC6 PCBP1 PIK3R2 PIK3R3 PTCH1 RASA1 RPS14 STIL STX12 SULT2B1 TACR1 THOC2 TLR1 TNFRSF9 TOP1 TRAFD1 TUBB8 WRAP73

Column: oncotarget-09-27605-s009.xlsx-Sheet1-FAM82A2
Caption: relevant biological processes such as the epithelial-to-mesenchymal transition and angiogenesis (Supplementary Tables 8 and **9**)
Genes (46): ABL1 ACTR3 ADRM1 AKT1 APP BATF2 BHLHE40 CD63 CRABP2 DCX ENO3 EP300 EPOR FGFR4 GP1BA HNRNPA1 HTR6 IL4R IMPDH2 IQGAP1 JAM2 MAP3K7 MEST MGAT1 MRPL19 MYL2 NBN NPM1 PAOX PCNA PIK3R3 PLAT PLG PLXNB2 RAP2B RGS3 SGK1 SHROOM1 SIT1 SLC7A1 SPEG STC1 TIMM17A TLR2 UBE2S ZBTB16

Column: oncotarget-09-27605-s009.xlsx-Sheet1-MTCH2
Caption: relevant biological processes such as the epithelial-to-mesenchymal transition and angiogenesis (Supplementary Tables 8 and **9**)
Genes (46): ADRA1B AKT2 ATP6V1E1 BRCA1 CCNA2 CD81 CDKN1A CNOT6 COL3A1 COQ8A CRABP1 CTF1 DTYMK FLNA FOSL1 H1-0 HMOX1 HTR7 IFNAR2 IL5 IQGAP2 JAM3 KIF2A LDLR LRRC15 MYL5 NCK2 NKX2-5 PIK3R5 PKMYT1 POLB PRKAG1 PRKDC PRKN PSME1 PUM3 RHOA RIPK2 SCG3 SLC67A1 TLR3 TNIP1 TNRC6B TOM1L1 ZNF292 ZNRF4

Column: oncotarget-09-27605-s009.xlsx-Sheet1-ANKRD57
Caption: relevant biological processes such as the epithelial-to-mesenchymal transition and angiogenesis (Supplementary Tables 8 and **9**)
Genes (45): ACSL6 AKT3 ANO1 CCRL2 CDC27 CKS1B COL15A1 CPA2 CSNK2B CYBB DIO2 DLGAP5 ENO3 FLNB FRAT1 GNB4 HDAC9 HSD17B14 IL5RA IQGAP3 ITPKA KCNMA1 KIF11 L1CAM MAFF MYL7 NAMPT NDUFA3 PLCG1 PLK1 PLXNB2 PPARA PPAT PPIA RAN RHOD ROCK1 SDCBP SLC2A3 SPINT2 SSPN SYK TLR4 TNFRSF11B TOP2A

Column: oncotarget-09-27605-s009.xlsx-Sheet1-SLC1A5
Caption: relevant biological processes such as the epithelial-to-mesenchymal transition and angiogenesis (Supplementary Tables 8 and **9**)
Genes (44): ALDH3A1 ARFGAP3 ARHGAP35 BARD1 BCR CADM2 CARTPT CD59 EIF3J EMP1 FLNC FOSL2 FRAT2 FURIN GAPVD1 HEXIM1 IL36R IL6 IRS2 ITGA1 ITPKB KCNH2 LCK MEFV MYL9 NCAPH2 NUB1 PLCG2 PLIN2 PRKAA2 PRKDC PSAT1 PSEN1 RBP1 RND1 SCGB1A1 SF3A3 SLC25A6 SYNE1 TIMP1 TLR5 UBE2D3 USP1 VAPA

Column: oncotarget-09-27605-s009.xlsx-Sheet1-CMPK1
Caption: relevant biological processes such as the epithelial-to-mesenchymal transition and angiogenesis (Supplementary Tables 8 and **9**)
Genes (46): ACTA2 AGRN ALOX15B ARHGAP5 ATF1 ATF5 BPHL CCNA1 CCND1 CDKN1C CXCL10 DAD1 DCN EIF4G1 ELOVL5 ERCC1 ERRFI1 FOS FZD1 GPR37 GSR HBEGF IDH3G IGF1R IL6R ITGA10 ITPR1 MADCAM1 MGST3 MRPL23 MYL11 OGFR OLR1 ORC2 PNRC1 PPP3CA PROCR PTTG1 RAB9A RANBP9 RGS3 ROBO1 SLC23A2 SPAG5 TLR6 TRAT1

Column: oncotarget-09-27605-s009.xlsx-Sheet1-REEP6
Caption: relevant biological processes such as the epithelial-to-mesenchymal transition and angiogenesis (Supplementary Tables 8 and **9**)
Genes (46): ABHD6 ACADVL ATG10 ATXN1 BAD CACYBP CAPN3 CCL22 CDC45 CELF2 CTSC CX3CL1 DLG4 EFEMP2 EPB41L2 FZD10 GADD45A H2BC15 HTR7 ID2 IL6ST ITGA11 ITIH4 ITPR2 MAG MVB12A MYO1C NRAS ODC1 POLD3 PPP3CB PREP PSEN2 PSMA2 PTTG2 ROBO2 SCARF1 SLC2A1 SLC30A10 SLC38A3 SPHK1 TLR7 UPF3B VLDLR XRCC6 YWHAZ

Column: oncotarget-09-27605-s009.xlsx-Sheet1-NDUFA5
Caption: relevant biological processes such as the epithelial-to-mesenchymal transition and angiogenesis (Supplementary Tables 8 and **9**)
Genes (44): APBB1 BCAR1 CA6 CAT CD69 CXCL2 DUT EBI3 EDEM1 ELF1 ETFA ETS1 FZD2 GADD45B GCLM GUK1 IL1R2 IL7 ITGA2 ITPR3 KLK8 MATN2 MERTK MPZ MSRB1 MTA1 MYH10 MYL12A NOL8 OCLN ODC1 PABPC1 PIN1 PPP3CC RAD21 ROBO3 RRS1 SIRT2 SLC30A5 SOD2 SYNCRIP TLR8 XDH YRDC

Column: oncotarget-09-27605-s009.xlsx-Sheet1-FZD4
Caption: relevant biological processes such as the epithelial-to-mesenchymal transition and angiogenesis (Supplementary Tables 8 and **9**)
Genes (44): ATP6V1D BCAM BCL2 BMF CYP39A1 DEF6 DLD DMP1 EFEMP1 FABP6 FYB1 FZD3 GADD45G GRIK2 HDAC2 HDAC9 IL7R ITGA2B JMJD6 KATNA1 KLHDC3 LHCGR LTA4H MPHOSPH6 MPZL1 MTREX NEDD4 NFKBIA PARD3 PCOLCE2 PPARD PPP3R1 RB1 ROCK1 SGCD STAT1 SYT11 TACC3 TIMM9 TLR9 TNFRSF1A TP53 UBE2I XPO1

Column: oncotarget-09-27605-s009.xlsx-Sheet1-DRAM2
Caption: relevant biological processes such as the epithelial-to-mesenchymal transition and angiogenesis (Supplementary Tables 8 and **9**)
Genes (44): ABCB9 ADRM1 BIRC2 CCDC22 CDSN EFNA1 ELOVL5 EREG EXT1 FZD4 GNA12 HBZ HCCS IDH3A IFIT1 IL1B IL9 ITGA3 KCNQ2 KIF18B KIF5B LAMC1 LCK LSM2 NCAM1 PARD6A PEG3 PPP3R2 PRPF3 PTPN21 RBL1 ROCK2 RXRG SERPINE2 SFPQ SORBS1 SP1 SRI TES TNF TNP1 TTC39B TUBD1 ZFPM2

Column: oncotarget-09-27605-s009.xlsx-Sheet1-MGST3
Caption: relevant biological processes such as the epithelial-to-mesenchymal transition and angiogenesis (Supplementary Tables 8 and **9**)
Genes (45): ACKR1 AKT1 ANXA4 AR BIRC3 CACNA1B CDC25B CYP4F2 DCP1A DNAJB1 EPHX1 F3 FZD5 GNG12 GPC1 IL9R ITGA4 JAG2 KRT18 LTB4R2 LYN MACIR MAPK13 MTMR11 NCAM2 OAS2 PARD6B PHF3 PHLDA2 PRF1 RBL2 RPS6KA3 SEC61A1 SEMA3A SEMA3B SLC30A3 SLC7A2 TIMM8B TIMP1 TM7SF2 TMPO TOLLIP TPX2 VBP1 VIPR1

Column: oncotarget-09-27605-s009.xlsx-Sheet1-ATP1B3
Caption: relevant biological processes such as the epithelial-to-mesenchymal transition and angiogenesis (Supplementary Tables 8 and **9**)
Genes (45): ABI3BP ACTN2 AP2S1 ATP6AP1 BATF BMP6 BRAF CCL17 CCP110 CHST2 DLST FBP2 FGF2 FZD6 GRB2 IFIT1 IRF9 ITGA5 KIF3C MX2 MYL12B MYLK NEGR1 NGF NR2F1 PA2G4 PARD6G PDK3 PFKFB3 PML POLA2 PRKCA PSMA3 PSMA6 PSMD9 RBX1 RETSAT RPS19 SCAF8 SEMA3B SEMA3C SRSF1 TGFB2 TNNT2 TRAF3

Column: oncotarget-09-27605-s009.xlsx-Sheet1-RETN
Caption: relevant biological processes such as the epithelial-to-mesenchymal transition and angiogenesis (Supplementary Tables 8 and **9**)
Genes (44): ADTRP BRCA2 CAPN2 CCL5 CLIP2 CNBP CXCR4 CYFIP2 DRAM1 FBP1 FEN1 FKBP1B FMO1 FUCA1 FZD7 GINS3 HRAS IMP3 ISCA1 ITGA6 ITGB2 ITIH3 JAK1 JAK2 LIF MYLK2 NEO1 OAS3 P4HA1 PPP2CA PRKCB PSMC3 RAC2 RELA SEMA3C SERPINA6 SFN SHROOM2 SIRT6 TIMM13 TLR3 TRAF6 VAV2 VPS4B

Column: oncotarget-09-27605-s009.xlsx-Sheet1-STOM
Caption: relevant biological processes such as the epithelial-to-mesenchymal transition and angiogenesis (Supplementary Tables 8 and **9**)
Genes (43): ACACA AK4 AOC3 APLNR APOC1 CAV1 CDK2 CEL CFB CTCF EGF FBN1 FEV FZD8 GPR65 HSPA1A ITGA7 JAK2 KRT1 LIPE MYLK3 NFASC NOLC1 PDZK1IP1 PIAS3 PINK1 PPP2CB PRKCG RPL18 SEMA3D SKP1 SLIT3 SPCS1 TEAD4 TGFBI TNFSF10 TST TUBGCP6 UGP2 UQCRQ WEE1 YRDC ZNF707

Column: oncotarget-09-27605-s009.xlsx-Sheet1-ESYT1
Caption: relevant biological processes such as the epithelial-to-mesenchymal transition and angiogenesis (Supplementary Tables 8 and **9**)
Genes (43): ABCB7 ACVR2A BTC CASQ1 CAV2 CEBPA DNAJA4 DSC1 EFHC1 ESR2 FOSL2 FZD9 GCLC H4C3 HSPA1B IFNGR2 ITGA8 JAK3 KCNMB1 KNL1 LAMA1 MSH5 NLGN1 NOS1 NUDT9 OSMR PPP2R1A PRKCD PTK2B RARA SEMA3E SIGMAR1 SKP2 SLBP SLC1A4 SLC1A5 SMAD2 SPTAN1 TARDBP UCHL3 UROD WARS1 XAF1

Column: oncotarget-09-27605-s009.xlsx-Sheet1-GHITM
Caption: relevant biological processes such as the epithelial-to-mesenchymal transition and angiogenesis (Supplementary Tables 8 and **9**)
Genes (42): CAV3 CD14 CD34 CHEK2 CPT1A DDIT4 ESR1 FOXO3 GCH1 HSPA1L ICAM4 IDH2 IFNGR2 IGF2R IL10RA IRF8 ITGA9 ITGAM JUN KIF13B KLF5 KMT5A LEP MAD2L1 NLGN2 NOLC1 NOS2 NRP1 PAK4 PALLD PDE6G PMEPA1 PPP1R15A PPP2R1B PTPN11 SEMA3F SMAD2 SQSTM1 TEX15 TOMM40 VDAC1 VEGFA

Column: oncotarget-09-27605-s009.xlsx-Sheet1-DNAJC15
Caption: relevant biological processes such as the epithelial-to-mesenchymal transition and angiogenesis (Supplementary Tables 8 and **9**)
Genes (41): ARFIP2 ATP5MG BTG2 BTG3 CCND1 CCR2 CD69 CFAP410 CKAP4 CLPS COL8A2 DGKH GSPT1 HSPA2 ICAM4 IDI1 ITGAD KMT5A LEF1 LEPR MOCOS MRPS31 MXD1 NLGN3 NOS3 PDLIM7 PML PMM1 POP5 PPP2R2A PSEN1 PTPN6 PTPRR SEMA3G SKIC3 SLC38A1 SLC6A6 SMAD3 SPC25 STC2 TYMS

Column: oncotarget-09-27605-s009.xlsx-Sheet1-GADD45A
Caption: relevant biological processes such as the epithelial-to-mesenchymal transition and angiogenesis (Supplementary Tables 8 and **9**)
Genes (40): ADD1 AK1 BARD1 BCAP31 CCDC86 CCL20 CCN1 CCND2 CCR4 CEBPG CH25H CXCL9 ENTPD7 EREG FBN2 FMO4 GAA GADD45B GPR183 HNRNPA2B1 HSPA6 ITGAE KNTC1 LIF LTF MSN NLGN4X NTSR1 PEA15 PHB2 PPIA PPP2R2B RAC1 SEMA4A SMAD4 TDO2 TRA2B TRAFD1 TUBB2A UBE2L6

Column: oncotarget-09-27605-s009.xlsx-Sheet1-VEGFB
Caption: relevant biological processes such as the epithelial-to-mesenchymal transition and angiogenesis (Supplementary Tables 8 and **9**)
Genes (41): ABCA5 ADD3 ARG1 ATP2B1 CCND3 CD44 CLSTN3 DAB2 DCTPP1 DDB1 DECR1 DNAJC3 ETF1 FTCD FUS HOOK3 HSPA8 IGFBP2 IL10RA ITGAL KYNU LIFR LRP5 MAFF MAPK11 MIF MMP9 MT2A MTSS1 MYBL2 NBN NRCAM OSGIN1 OXTR PNRC1 PPP2R2C RAC2 SEMA4B SMC1A TAGLN TARS1

Column: oncotarget-09-27605-s009.xlsx-Sheet1-PFKL
Caption: relevant biological processes such as the epithelial-to-mesenchymal transition and angiogenesis (Supplementary Tables 8 and **9**)
Genes (41): ACTC1 ADD2 ANKRA2 ATP2A2 CASP2 CDC42 CYP11B2 EGFR EXOSC10 G0S2 GAPDHS HSPB1 ISG20 ITGAM KCNIP2 LRP6 MAGI2 ME1 MPL NFX1 NRXN1 P2RX1 P2RX4 PFN2 PLA2G4A PPP2R2D RAC3 RETN RIT1 RPL6 SEMA4C SMC1B SMC3 SUCLA2 SUCLG2 SULT2B1 SUN2 TNFRSF1B TROAP UROD ZNF253

Column: oncotarget-09-27605-s009.xlsx-Sheet1-COQ3
Caption: relevant biological processes such as the epithelial-to-mesenchymal transition and angiogenesis (Supplementary Tables 8 and **9**)
Genes (41): ANXA4 BEST1 BMP2K BMP8A BTG1 CCNF CDKN3 CLDN16 CPOX CRK CTH DDT EEF2 GATA1 GOT2 HBEGF HMOX1 IKBKB IL16 ITGAV KLF4 MAP3K7 MEF2A MID1IP1 MYC NRXN2 P2RX2 PARP2 PCLO PRKCA PTGS2 RAD52 RAET1E RNASEH2A SDC4 SEMA4D SMC3 SOAT2 TENT4A TOMM70 TRAF1

Column: oncotarget-09-27605-s009.xlsx-Sheet1-OBFC2A
Caption: relevant biological processes such as the epithelial-to-mesenchymal transition and angiogenesis (Supplementary Tables 8 and **9**)
Genes (41): ADCY6 ANKRD2 BPGM BTG3 CD44 CFP COL1A1 CRB3 CRKL CUL3 DEK DLAT DLG1 DOCK10 EXOC2 FABP1 GPC3 HSD11B2 IKBKG ITGAX KLF6 KLF9 MAPK10 MCL1 MMD NRXN3 OSM P2RX3 PGF PLCB2 PRKCB PTGES3 RAD51C RAET1G RIGI SEMA4F SLC37A4 SMS STAG1 TFCP2L1 TRAF5

Column: oncotarget-09-27605-s009.xlsx-Sheet1-CYP4B1
Caption: relevant biological processes such as the epithelial-to-mesenchymal transition and angiogenesis (Supplementary Tables 8 and **9**)
Genes (41): ACP2 AKT2 ALDOA ARL4A ARL6IP1 ATP6V1H BMP2 CBR3 CENPM CLCN3 COQ8A CTNNB1 DLG4 EXO1 FLNA GADD45B GCNT2 IL1A ITGA2 ITGB1 ITGB4 MAPK14 MAPK8 NLRC5 NR0B2 OCLN OSMR P2RX4 PAIP1 PDCD1LG2 PRKCD PSMA1 RAB40AL RAET1L SCHIP1 SCN1B SEMA4G SH2B3 STAG2 VEGFA WAS

Column: oncotarget-09-27605-s009.xlsx-Sheet1-PPM1B
Caption: relevant biological processes such as the epithelial-to-mesenchymal transition and angiogenesis (Supplementary Tables 8 and **9**)
Genes (40): ABCD2 ACVR1B ARHGAP10 BANF1 BTG2 CHRNA5 CXCL8 DDAH1 DGUOK DIAPH1 E2F2 GLRX H2BC12 H2BC3 HMGB2 HNF1A HOPX IDO1 IL1B ITGA10 ITGAL ITGB2 LAMA2 MAP2K3 MAPK9 NDUFB2 NTHL1 P2RX5 PDCD1 PIAS1 PRKCE PSMC6 RABIF RAD51C RAF1 RAP1A SEMA5A SH3BP2 TFDP1 TRIB3

Column: oncotarget-09-27605-s009.xlsx-Sheet1-ARAF
Caption: relevant biological processes such as the epithelial-to-mesenchymal transition and angiogenesis (Supplementary Tables 8 and **9**)
Genes (39): BAIAP2 CBX5 CDC27 CDC42BPA CDKN1A CIDEA CTPS1 DENND2B DOCK1 FDX1 FGF22 G6PC1 GLIPR1 GPR83 HAGH HOXD11 HPN IL1R1 INHBB ITGB3 KCNC3 KLRD1 MMP7 MYC NPTX2 P2RX6 PDCD1LG2 PDGFRB PIAS2 PLPPR4 POLL PRKCG PSMB10 SEMA5B SH2D1A SRC TFDP2 TMEM45A UFM1

Column: oncotarget-09-27605-s009.xlsx-Sheet1-PTRF
Caption: relevant biological processes such as the epithelial-to-mesenchymal transition and angiogenesis (Supplementary Tables 8 and **9**)
Genes (39): AMD1 ANPEP ARHGEF12 ARHGEF6 ATP6V1C1 ATRX CCN1 CCNG1 DDC ECM1 EGF GPC1 H1-0 HADHA HPCAL4 HSPE1 IDI1 IFRD1 IL1R2 ITGA6 ITGB4 ITGB7 KDM7A MAFK MYC P2RX7 PECAM1 PIAS3 PRKCH RARS1 RFC1 SEMA4D SEMA6A SH2D1B SMAD5 TFCP2L1 TGFB1 TRIB1 VAMP8

Column: oncotarget-09-27605-s009.xlsx-Sheet1-COL4A1
Caption: relevant biological processes such as the epithelial-to-mesenchymal transition and angiogenesis (Supplementary Tables 8 and **9**)
Genes (39): AADAT ACOX3 ACTG1 AQP3 ATP6V1C1 CBX1 CD46 CD48 EGFR F2RL1 FAM120A GPC3 ITGB5 JMJD7-PLA2G4B KALRN KANK3 KLF6 MARCKS MPG NCAM1 NFAT5 OPTN ORC2 OXT P3H1 PDE1A PIAS4 POLD2 PRKCI PTPRC SAMHD1 SEMA6B SH3BP2 STC1 TANK TGFB2 TGFBR3 TLR2 VWA5A

Column: oncotarget-09-27605-s009.xlsx-Sheet1-IMMT
Caption: relevant biological processes such as the epithelial-to-mesenchymal transition and angiogenesis (Supplementary Tables 8 and **9**)
Genes (38): ABAT ANXA10 CCND2 CD48 CHMP1A DRC1 DSCC1 DUT EBP ELK1 GPC4 IFIT2 ITGB6 JUN KCND1 LRRC17 MAOB MVD NFATC1 NIN NMT1 PDE1B PIK3CA PLCL1 PPM1G PRDM4 PRKCQ PTPN2 PTPRF RAP1GAP REEP6 SAR1B SEMA6C SHC1 SYNGR2 TGFB3 TGFBR2 VEGFC

Column: oncotarget-09-27605-s009.xlsx-Sheet1-DHRS7
Caption: relevant biological processes such as the epithelial-to-mesenchymal transition and angiogenesis (Supplementary Tables 8 and **9**)
Genes (39): CTNS CTSD CXCR6 DKC1 DSG2 EIF2S3 ERBB2 FBLN1 GNAI3 GRHPR HNRNPD HSPH1 IL18 IL2RG ILF3 ITGB7 JUND MACROH2A2 MMP14 NDUFB4 NFATC2 NHERF4 NUP58 PCM1 PDE1C PICK1 PIK3CB POLA1 PRKCZ PSMC6 PTGFR PTPRM SELP SEMA6D SHC2 TNFAIP2 TP53 TSPAN13 TXNIP

Column: oncotarget-09-27605-s009.xlsx-Sheet1-COL15A1
Caption: relevant biological processes such as the epithelial-to-mesenchymal transition and angiogenesis (Supplementary Tables 8 and **9**)
Genes (39): ADAM9 ADH5 AGO4 ANKH APEX1 ATP2C1 BCLAF1 C9 COL6A3 DEPDC1 ETS1 FDXR GLIPR2 ITGB8 KRAS MTMR10 MYO1F NDST1 NFATC3 NFE2L1 NRIP2 PDGFRA PIK3CD PTEN PTPRE PVR RALBP1 SEMA7A SERBP1 SGCD SHC3 SLC1A2 SOCS1 TTK TUBB2A TYRO3 UQCR10 VEGFD YTHDC1

Column: oncotarget-09-27605-s009.xlsx-Sheet1-NMT1
Caption: relevant biological processes such as the epithelial-to-mesenchymal transition and angiogenesis (Supplementary Tables 8 and **9**)
Genes (39): ARHGEF9 CCNT1 CFH CRAT CRP CSTF2 DCK ELL2 ETFDH EZR FLNA FOS FPGS GP1BA HAS1 HINT1 HMOX1 ICAM1 ITK KRAS LAMTOR3 NCOA3 NECTIN1 NFATC4 NSDHL PCDH1 PDGFRB PIK3CG PLOD1 PPP2CB RAB13 RALA RGS11 RHOT2 RRM2 SHC4 SLIT1 SMPDL3A WEE1

Column: oncotarget-09-27605-s009.xlsx-Sheet1-COQ5
Caption: relevant biological processes such as the epithelial-to-mesenchymal transition and angiogenesis (Supplementary Tables 8 and **9**)
Genes (38): ABCC2 ADIPOR2 ALOX15B CCNE1 CDKN2C CPEB3 CYLD DHCR24 DMPK FCGR1A FLNB GPX4 IRF2 IRS2 LAT2 LHX2 LIMK1 MAP2K1 MATN3 NCR1 NECTIN2 NFKB1 NKD1 PHKA1 PIK3R1 PLSCR1 PRDX4 RAB3B RHOB RPN1 SLC2A1 SLIT2 SOS1 SSH2 TAPBP TGFB1 WEE2 ZWINT

Column: oncotarget-09-27605-s009.xlsx-Sheet1-LAMA4
Caption: relevant biological processes such as the epithelial-to-mesenchymal transition and angiogenesis (Supplementary Tables 8 and **9**)
Genes (38): ACSL4 AREG ATRX BCAM BTG1 CAMP CDK1 CENPE EIF4E ERO1A ETS2 FLNC FURIN FYN GSTM1 HDLBP KRT31 LIMK2 MAP2K2 MAP4K1 MGLL MYC MYH11 MYL9 NECTIN3 NKD2 PDHX PHKA2 PIGQ PIK3R2 PSMC4 RGS16 RHOA SLIT3 SOS2 TG VDR YWHAB

Column: oncotarget-09-27605-s009.xlsx-Sheet1-AGPAT3
Caption: relevant biological processes such as the epithelial-to-mesenchymal transition and angiogenesis (Supplementary Tables 8 and **9**)
Genes (38): ACSS1 CCL19 CTH ELP1 FBLN5 FLT1 FMO1 GSR HMCES JAK2 KLF3 LIG3 MAP2K3 MFN2 MYH9 NINJ1 NLK NPC1 ODC1 PHKB PIK3R3 PTPRJ RAB3GAP1 RELN RFC4 RRAS SAP30 SDC1 SERPINB6 SGCE SLAMF1 SLC6A8 SOCS3 SRGAP1 SYK TCF19 TK2 YWHAE

Column: oncotarget-09-27605-s009.xlsx-Sheet1-BAZ2A
Caption: relevant biological processes such as the epithelial-to-mesenchymal transition and angiogenesis (Supplementary Tables 8 and **9**)
Genes (38): AIFM1 ASNS ATP13A3 BGN CALU CASP6 CCS CSTF3 ENO3 EPB41 FARP1 FLT4 GNAI1 HEXA IGF1 JAK2 KCNN4 LCK MAP2K4 NUDT11 NUP50 PDLIM5 PHKG1 PIK3R5 PLA2G4A PLCB1 PSMB10 PSME3 RAD1 RRAS2 SDC2 SRGAP2 TNF TNFSF11 USP1 WWP1 YWHAG ZBTB10

Column: oncotarget-09-27605-s009.xlsx-Sheet1-IDH3A
Caption: relevant biological processes such as the epithelial-to-mesenchymal transition and angiogenesis (Supplementary Tables 8 and **9**)
Genes (38): ACAA2 ALDOB BCL2L1 BPHL CFP CKB DDX21 FSHB FYN GPX4 GTF2H5 HIF1A HLA-DMA IDH3G LAMP2 LBR MAP2K5 MAPK14 NUPR1 PHKG2 PIK3CB PIM1 PLCB2 PLPP3 PRCP PRRX1 RPL22 RPL39 SDC3 SDC4 SKIC3 SLC7A5 SPTAN1 SRGAP3 SYNPO TMEM176A TNFRSF10A YWHAH

Column: oncotarget-09-27605-s009.xlsx-Sheet1-LIFR
Caption: relevant biological processes such as the epithelial-to-mesenchymal transition and angiogenesis (Supplementary Tables 8 and **9**)
Genes (39): AHR EIF3J ETFB FST GNA15 GRB2 HNRNPA3 HPRT1 IDUA IL1R1 KCNH2 KLF4 LGALS1 LRRC8C MAP2K1 MAP2K6 MAP4K1 NBN NLGN2 PLCB1 PLCB3 POLR3G PPL PRL RBL1 RHOF SDC4 SRC SRI STBD1 TCN2 TMEM9B TNFAIP6 TNFRSF10B TNFRSF12A UNC5A USP8 YWHAQ ZNF124

Column: oncotarget-09-27605-s009.xlsx-Sheet1-PREB
Caption: relevant biological processes such as the epithelial-to-mesenchymal transition and angiogenesis (Supplementary Tables 8 and **9**)
Genes (39): ABCE1 ACACA BOLA2 CCNE1 CDKN2AIP CLCN6 COL2A1 COX11 CXCL11 ECT2 ENTPD5 EZH1 FMOD GPX3 GSK3B IER3 INPP4B MAP2K2 MAP2K7 METAP1 MGMT NCBP1 NMI NUMA1 PLCB2 PLCB4 PRLR PRPF40A PTGS2 PTTG1 RHOG SELE SYMPK TNFRSF10C TNNI3 UNC5B VCAM1 YWHAH YWHAZ

Column: oncotarget-09-27605-s009.xlsx-Sheet1-PTGER3
Caption: relevant biological processes such as the epithelial-to-mesenchymal transition and angiogenesis (Supplementary Tables 8 and **9**)
Genes (39): ALDOA CASP3 CD274 CD8B CTSB ECHS1 EPB41 GPX4 GTF3C5 HGF HOXB9 ID2 IGFBP5 IL33 L3MBTL4 MAOA MAP3K1 MAPK1 PARVA PLCB3 POM121 PORCN PPT1 PTPN11 PVALB QDPR RAB3B RAD54L RHOG RPLP0 SAT1 SELL TJAP1 TNFRSF10D TNFRSF1A UBR7 UNC5C ZBTB17 ZCCHC24

Column: oncotarget-09-27605-s009.xlsx-Sheet1-GPHN
Caption: relevant biological processes such as the epithelial-to-mesenchymal transition and angiogenesis (Supplementary Tables 8 and **9**)
Genes (37): ABCE1 ACSM3 ATG4A CD8B CIITA CRAT CSF1 EFNA5 F2 GDF11 GEM HRAS IGFBP4 ITGB3 LAMP2 MAFB MAP3K11 MAPK3 MCM2 MPC2 PKLR PLCB4 PMPCA POLE4 PPARD PTP4A3 PTPN6 RAPGEF6 SELP SH3BGRL2 TCHH TFF2 TJP1 TNFSF10 TPBG UNC5D ZNF365

Column: oncotarget-09-27605-s009.xlsx-Sheet1-PFKFB3
Caption: relevant biological processes such as the epithelial-to-mesenchymal transition and angiogenesis (Supplementary Tables 8 and **9**)
Genes (37): ADAMTS5 ATP6V0B BDNF CCNB1 CDA CYB5B EIF1AX ELF4 EPHA2 GPR183 HS3ST1 IGF1 IL6 ITGB1 KIF22 LCP1 LTC4S MAP3K12 MFHAS1 MOS NAMPT NPFFR2 PIM1 PLAUR PLCD1 PPP2CA PRP4K PSMD12 PYCR1 SELPLG SNX9 SOCS1 SSTR4 TJP2 TUBG1 TYROBP ZC3H7B

Column: oncotarget-09-27605-s009.xlsx-Sheet1-GPX4
Caption: relevant biological processes such as the epithelial-to-mesenchymal transition and angiogenesis (Supplementary Tables 8 and **9**)
Genes (36): ALYREF AMH CD5 COPZ2 CSAD CTCF CXCL1 D2HGDH HSPA13 HSPB8 ID1 IFNAR1 IGF1R IGFBP1 JUN LY86 MAP3K13 MRAS MYL4 MYLK NGF PCGF5 PLCD3 PLEC PMEPA1 PPP2CB SC5D SELP SIGLEC1 SLC25A5 SOCS2 TJP3 TRIM25 UCK2 ULBP1 YWHAE

Column: oncotarget-09-27605-s009.xlsx-Sheet1-SSPN
Caption: relevant biological processes such as the epithelial-to-mesenchymal transition and angiogenesis (Supplementary Tables 8 and **9**)
Genes (37): ACHE ADSL ARID4A BMP2 CA2 CANX CHM CNOT9 DLST EGFR F3 FCGR2B GGH GPR18 HSPA5 ICOSLG IFITM3 ILK MAP3K14 MAPKAPK3 MCM7 MRPL40 MSN PDCD1 PIN4 PLCD4 PPP2R1A PTPRE RNF19A SNAI2 SOCS3 SPN STAU1 TGFB1 ULBP2 VAPA VTN

Column: oncotarget-09-27605-s009.xlsx-Sheet1-SQRDL
Caption: relevant biological processes such as the epithelial-to-mesenchymal transition and angiogenesis (Supplementary Tables 8 and **9**)
Genes (37): ARHGDIA BTG2 CHRNG COX15 CUL1 FPR1 GAL GBP2 GNAI2 HOXB5 ICAM2 ICOS ID2 JUN MAP3K2 MYH10 NPR2 PLAUR PLCE1 PPP2R1B RASGRP1 RNASEL RPN1 SCN8A SERPINA3 SFRP1 SLC16A7 SLC7A11 SOCS4 SUCLA2 TLR2 TUBB UFL1 ULBP3 VCAM1 YES1 YWHAQ

Column: oncotarget-09-27605-s009.xlsx-Sheet1-MOSC2
Caption: relevant biological processes such as the epithelial-to-mesenchymal transition and angiogenesis (Supplementary Tables 8 and **9**)
Genes (37): ACKR3 ALCAM ATP2B1 AURKA CASP9 CD274 CYB5A EMP1 ETFDH FCGR2B HSPA4 IDS IFITM1 KCNE2 KDR MAP3K20 MAP3K3 MFAP3 MYH14 NTRK3 PKIA PLCG1 PLOD3 PPP2R5A PRKCG REV3L RGS16 SDHA SERPING1 SERTAD3 SLC11A2 SMC6 SOCS5 UPF1 VAV1 VCAN VDAC1

Column: oncotarget-09-27605-s009.xlsx-Sheet1-DLD
Caption: relevant biological processes such as the epithelial-to-mesenchymal transition and angiogenesis (Supplementary Tables 8 and **9**)
Genes (33): ADIPOR1 ALAS1 CAV1 CAVIN3 CCL5 CCNB2 CDH15 CTSS DR1 EDF1 FBXO5 FHL2 HRG IL6 IRAK1 KCNJ2 KLF10 LTB MAP3K4 MFSD6 MYH9 NAV2 NFKBIE NIBAN1 PLCG2 PPP2R5B PPT1 RPS9 SMARCC1 SOCS7 VAV2 XPNPEP1 ZW10

Column: oncotarget-09-27605-s009.xlsx-Sheet1-ITIH5
Caption: relevant biological processes such as the epithelial-to-mesenchymal transition and angiogenesis (Supplementary Tables 8 and **9**)
Genes (34): ABCC5 APLP1 ASNS ASPH CCN5 DNM1L ENPP1 FGF18 GSDME HDAC5 KIT KLHDC8A LY6E MAP3K5 MARCKS MATN2 MNAT1 MTIF2 MYL10 NUSAP1 OSTC PA2G4 PLCZ1 PLSCR1 PPP2R5C SHC1 SLC25A4 SNRPD2 SOD2 SOS1 TBK1 TYR USP12 VAV3

Column: oncotarget-09-27605-s009.xlsx-Sheet1-CD302
Caption: relevant biological processes such as the epithelial-to-mesenchymal transition and angiogenesis (Supplementary Tables 8 and **9**)
Genes (34): ANXA1 APBB2 ATP6AP1 CNTFR CPE CPT1A CRYZ DCUN1D1 FBLN2 FKBP4 GLUL GZMA HNRNPU IL18R1 IL33R IRF7 LAMB3 LARGE1 MAP2K1 MAP3K6 MPZL2 MYL12A PLN PPP2R5D PXN RNF213 SEC11A SMC2 SOS2 SPOCK3 SSRP1 TMED2 UPP1 ZAP70

Column: oncotarget-09-27605-s009.xlsx-Sheet1-ATL2
Caption: relevant biological processes such as the epithelial-to-mesenchymal transition and angiogenesis (Supplementary Tables 8 and **9**)
Genes (32): AARS1 ALDH1L1 BCAR1 BCAT1 CD55 CD81 CEBPB CLU CYP4A22 HDDC2 IL10 IL5 IL6 MAP3K7 MAPK1 MSX1 MYL12B MYO1C NAP1L1 PELI1 PIK3CD PPID PPP2R5E PSD3 RBM14 SLC25A20 SPARCL1 SPRED1 STIP1 STX3 TOP2A WNK4

Column: oncotarget-09-27605-s009.xlsx-Sheet1-AGPAT6
Caption: relevant biological processes such as the epithelial-to-mesenchymal transition and angiogenesis (Supplementary Tables 8 and **9**)
Genes (33): ABCB1 ACSL1 ANP32E CBR1 CD2AP CD96 CFB DBF4 DCAF10 DLC1 EIF5 GABARAPL1 HSPA5 IFNGR1 ISG20 KCNA3 LIF MAP3K8 MAPK10 MTRR MYL2 NFASC NPHS1 OPRD1 PPP3CA PSMB5 PSMD3 PTX3 RAE1 RPA2 S100A4 SPRED2 TRIP10

Column: oncotarget-09-27605-s009.xlsx-Sheet1-LPCAT3
Caption: relevant biological processes such as the epithelial-to-mesenchymal transition and angiogenesis (Supplementary Tables 8 and **9**)
Genes (33): AKAP13 APOE AQP7 CD86 CEBPZ COL1A1 COX17 CSK ENO2 F2RL1 FZD8 GNB2 HACL2 HAS2 HMGB3 MAP4K1 MAPK3 MT1E MYL5 PIK3R3 PLIN2 PPP3CB PSMD13 RMND5B RPL36 RRM1 SCGB1A1 SLC20A1 SPRY1 SQLE UMPS USH1C YPEL5

Column: oncotarget-09-27605-s009.xlsx-Sheet1-TKT
Caption: relevant biological processes such as the epithelial-to-mesenchymal transition and angiogenesis (Supplementary Tables 8 and **9**)
Genes (33): CBL CCDC106 CSF2RA CYB5R3 CYP1A1 DBP DCBLD2 DYRK2 EIF1B FAM162A GPX3 HDAC6 HIF1A HLA-DQA1 IL18R1 IPO7 JUN KLF9 MADD MAP4K2 MAPK8 MRAS MYL7 NKG7 ORC6 PGM1 PPP3CC RRAGD SDC3 SEC14L1 SF3A1 SLC12A4 SPRY2

Column: oncotarget-09-27605-s009.xlsx-Sheet1-UQCRC1
Caption: relevant biological processes such as the epithelial-to-mesenchymal transition and angiogenesis (Supplementary Tables 8 and **9**)
Genes (32): AHNAK AK3 AKAP5 BTBD3 CCL2 CDK4 FERMT2 GCH1 HAS2 INHA LAMP3 LDLR LSM7 MAP4K3 MAPK9 MYL9 PAX3 PDE4DIP PLA2G7 PLK1 PPP2R5B PPP3R1 PRDX6 PRKACA RAD21 RNF19B SIRPA SPRY3 TMEM97 TOMM22 TRAPPC8 USP15

Column: oncotarget-09-27605-s009.xlsx-Sheet1-CAT
Caption: relevant biological processes such as the epithelial-to-mesenchymal transition and angiogenesis (Supplementary Tables 8 and **9**)
Genes (33): ACAT1 AGL BCAP31 CDK4 CDK5R1 DKK1 ERH ERP29 GLRX GRB7 ICOSLG IL2RG LLGL1 MAP4K4 MET MYLK NINJ1 NUDT21 PNP POLE PPP3R2 PRKCD PRKCH RIOK3 S100A12 SLC46A3 SLC67A1 SPRY4 ST13 TGIF1 VIP VPREB1 ZFP36

Column: oncotarget-09-27605-s009.xlsx-Sheet1-OMD
Caption: relevant biological processes such as the epithelial-to-mesenchymal transition and angiogenesis (Supplementary Tables 8 and **9**)
Genes (33): ATG4B CCL7 CD70 CDKN1A COPS5 DNMBP ERBB3 FLNC GRB2 H2AZ1 ICA1 KDELR3 LMNB1 MAPK1 MRPS11 MYL10 MYLK2 NPM1 PRICKLE1 PRKACA PTGDS RASAL2 RBX1 RNF19B RPL14 SERPINA3 SIDT2 SNAI2 STAM STARD3 STEAP3 TNFRSF8 TSHB

Column: oncotarget-09-27605-s009.xlsx-Sheet1-DLAT
Caption: relevant biological processes such as the epithelial-to-mesenchymal transition and angiogenesis (Supplementary Tables 8 and **9**)
Genes (33): ATP6V0C BRMS1L CACNA1F CIC DRAM1 DST ETF1 FOXJ2 GABARAPL2 GAPDHS HOXC10 IL10RA IL4R MAPK10 MARK2 MCM4 MPP2 MYL12A MYLK3 NEDD9 PARD6G PCNT PHEX PITPNC1 PRICKLE2 PRKACB PSMB3 PTPN6 RGS1 RORA SRSF6 STAM2 SYNGR2

Column: oncotarget-09-27605-s009.xlsx-Sheet1-MRPL15
Caption: relevant biological processes such as the epithelial-to-mesenchymal transition and angiogenesis (Supplementary Tables 8 and **9**)
Genes (33): AKR1B10 ALMS1 B4GALT1 CAV3 CCL11 COL9A1 CTPS1 DHCR24 EREG EVX1 GALM GMPR2 GNGT2 GSK3B IFRD1 KIF5A MAPK11 MYL11 MYL12B PDK4 PLCL1 PRKACG PRKCA PTGR1 RPS6KA5 SAT1 SLC31A1 SLC35D1 SLC6A12 SPPL2A STAT1 TCEA1 TPM4
